Paper: PMC3959875
Source: Rummagene, which extracts columns of genes from supplementary tables. Genes are given as human symbols even where the study used another organism, and not in the table's order.

Column: v1.xml-Table_1-Genes
Genes (5): FGF10 GAPDH KRT8 POU5F1 UPK2
